Paper: PMC8248358
Gene lists read by software from the paper's tables and supplementary files (Rummagene). Names were converted to human gene symbols, whatever the organism studied; row order is not kept.

Column: fgene-12-683946.nxml--Gene
Caption: found significantly associated after Bonferroni correction using the linear kernel SKAT test (see also **Table 2**)  List of exons found to be significantly associated with NDR-defined T1D using the linear as well as the linear-weighted SKAT kernel, after Bonferroni correction for 1,209 testsPPP1R10BAG6COL11A2HLA-DQA1SLC44A4FLOT1TNXBHLA-DPA1HLA-DQB1HLA-DRB1HLA-DPB1HLA-DRB5HLA-DQB2HLA-DQA2ABCF1PSMB8CYP21A2TSBP1VWA7HSPA1AAL669918.1TAP2CLIC1HLA-DOBMICBPSMB9EHMT2VARS2SKIV2L
Genes (28): COL11A2, VWA7, EHMT2, HLA-DRB5, MICB, HLA-DQB2, HLA-DPA1, HLA-DPB1, PSMB8, CYP21A2, HLA-DRB1, TNXB, HLA-DQA1, HLA-DQA2, CLIC1, TSBP1, PSMB9, ABCF1, FLOT1, VARS2, HLA-DQB1, SKIC2, SLC44A4, TAP2, BAG6, HSPA1A, PPP1R10, HLA-DOB
